Source: Rummagene, which extracts columns of genes from supplementary tables. Genes are given as human symbols even where the study used another organism, and not in the table's order.

Genes (1214): SVOP NKD2 CLYBL SAMD14 USP5 MED16 NFKBIE GNPTAB RSU1 TLCD5 TMEM9 NELFE CRLF1 MRPL49 RAB11A WNT10B KCTD12 PCDH8 TMTC1 FN3KRP RIC8A CNN3 GNB2 SND1 ACTC1 CD33 ATP6V1C1 CCR1 ADAP2 SMARCD3 DDA1 VAV1 ACP1 CROT RAN ACTG1 CTH TRIM36 CLEC4G JMJD4 EARS2 SLC30A10 MDFIC SEM1 SCN9A MTCH1 SNCG CFAP90 GLT8D2 FDPS MYH15 PNPLA3 MORN4 RTP1 POLR2G DDN EIF3J CYP26A1 RUNDC3A GRM1 ABLIM3 FOLR2 DCAKD DPH5 CCBE1 DMWD S100A13 KIF21B CMTM7 JPT1 CYB5R1 FGFBP3 SLC25A26 KPNA2 RASGEF1C SLC2A5 TRUB1 TBC1D10A GDF10 PLCB2 SQLE LOC728392 UFC1 PYDC1 APOM LY6H KCNA5 DNAJC2 LRRN2 DTNBP1 AP1S1 TGFBI FREM3 NUDT2 FNBP1L WDR86 GPR160 CA11 FADS3 PDLIM3 S100A6 SAMD9 HSD11B1L SGPP2 CDH4 SNX3 ZSCAN18 LMO1 ALOX5 PTRH2 BLOC1S6 SCN3B PAMR1 DYDC2 KCNH7 RSPH9 TPM3 ARFGEF3 BABAM2 RUSF1 TRAF3IP3 SLC35F2 FIBIN LDAF1 CEP83 SNTG2 OPRK1 MYL5 NAA30 ADRA1B LUZP2 RAB32 TIPE2 SCGN ATOH7 PSMC3 MSMO1 DAPL1 OR14I1 RAB3C MT1A GPC4 PDHB NAGK TRPV2 ARHGDIA WDR77 LRPAP1 C1QA GALNT14 TUBB4B MR1 ORMDL2 ASIC2 TSPAN33 GRID2 IL13RA2 RBM8A SHC3 PRAF2 PACRG AGAP3 LNPK IGF1 HPCAL4 ALOX5AP BAIAP2L2 ACSM5 SH3BGRL3 MYBPC2 PRDM16 C22orf39 ANO3 DDAH1 MRPL28 TRIM27 ADTRP RSPO4 RNASE6 SPHKAP NDUFC2 C6orf52 TMEM108 NUPR1 STOML1 ARPC3 CD63 SLC1A4 SEMA4F BCR PON2 SLC4A3 ALPL PCDH20 PRMT6 SNTB1 CD24 TFPT KIF17 IDH2 CCT5 CCDC68 PRSS35 SLIT3 IFT25 PERM1 NOL4L GGTA1 OST4 ZNF229 UQCRFS1 KCTD17 MCHR1 VOPP1 NHLRC1 CABYR ITGB1BP1 PRKCD RSPO3 MT1G PTS SNX7 BPHL RGS14 SLC26A11 STOX1 EFHB TMEM200A MT2A FZR1 ST6GALNAC6 ATP6V0A4 CFAP44 TMEM158 FKBP1B SPRN PTPRF RNASET2 GINS2 NOP16 VSTM2L TNFRSF14 FXYD6 UCHL3 SH2D5 RIT1 DPF1 DLK2 SH3GLB1 LDHD ARHGAP28 SLC39A10 NT5DC2 RANBP3L IDI1 CASK NIT2 OLFM3 GDA AP3S1 VIT HSPB3 PI4KA MINAR1 PPCS SOX5 TUBB2A NEK2 FUOM GPD2 FILIP1 ARHGAP12 ATP6V1E1 MCTS1 AP1M1 TTLL1 TNNT1 MCUB GPR150 LAPTM5 MEA1 LMAN2L RTL8C RTN4RL2 SSBP1 MTA3 KLHL35 LGALS2 ADCY2 AKIRIN2 LYRM9 OSR1 SLC25A23 IL17D PID1 CRHBP GSS FSTL5 B3GNT5 CETN2 MECR ZNF219 ANKRD50 WDR17 RADX SUMF1 SGSH VSIG4 MYBPC1 NSFL1C PPEF1 PLXNC1 ASL CREG2 RREB1 MAPK3 HHIPL1 VAT1L ADAMTS9 GALM MDGA1 C2orf69 NCAM2 NUDT11 HRAS TXLNB IGFN1 SNRNP27 IGFBP5 A1BG GRIN3A PHPT1 RBP4 TMEM263 BSPRY CDH11 THTPA RPL12 GSTM2 TMEM176A TRIM22 DOK6 CTXN1 LRRN1 C1orf50 ADK KCTD4 AQP9 RASL10A MCUR1 OAZ2 PUSL1 PSMD4 RHOC TMEM176B UCHL1 OPTN NKAIN2 PLA2G7 PSMB1 SCD5 CCNA1 GTF2F2 PEA15 ABCB6 PSMB5 CCKBR HMGCR SPATA18 ATP6AP1 ARHGDIB RGMB LYN PNMT TMEM120A SCAPER DENND2B SSC4D CD84 TAF9B MESP1 GMFB LRRC73 KLK7 PNCK IFT22 NIPSNAP3A KIRREL2 TMEFF2 ACKR3 ATP6V1H KCNN3 PLSCR4 SYT17 CHST1 ADRB2 CC2D2B PRNP SLC16A2 TXNL4A BCAS2 SIDT1 MAGED1 METTL6 EEIG2 GRM3 HPCAL1 ZNRF1 ACADL SNAPC5 GRB14 KLHL2 CCNQ TMEM256 AGPAT2 GTF3C6 SMAD3 S100A16 PLCH1 TIMM10 RHBDF2 DNAJA1 TMEM196 RAB31 GLRA3 EFHC2 SYK KCNQ1 AP2A2 VKORC1L1 OPRM1 ASCL2 UBXN8 DOC2B C19orf12 MRAS ZSCAN5A GPT2 MYB RPH3AL FABP7 CCDC6 NKAIN3 EXOC6 CCDC3 CEP15 CACNA1H LARP1 DOK1 C1QB TSPAN6 TMEM59L ARHGAP4 PTPRA DMAC1 CNR1 ADCY7 CARD16 CKS1B ENO1 WFS1 GPNMB NUDT4 TOX4 SMYD3 PIANP NLE1 PNPLA4 PTRH1 PLXNA1 MAOB SULF2 RBBP7 OCA2 GGCT GRAMD4 MRPS11 COL16A1 TOLLIP GTPBP4 TCEA3 TATDN1 RAB36 SLC67A1 SLC7A4 TACR2 NUDT10 PSME1 SAXO4 GLP2R SYNM PRKCB PRDX4 KLRC2 TDRD9 TRAPPC6A SHISAL1 P2RY6 HGF FGD3 RIOX2 CAPNS1 TSPAN2 SPATA33 CHST15 MYL12B MANEAL SCCPDH STARD3NL CALB1 NSDHL FGGY KLHDC8B S100Z OXCT1 KCNMB2 CLDN10 YKT6 LAMA1 B4GALT2 LYZL4 ZNF436 ALDH2 CCDC90B UBE2D2 PAK3 SEMA3D EPHX1 NPY TYW5 RAVER2 ZCCHC18 MT1M SEC63 HSBP1 LCP1 STX12 PARVA WSB2 GOLM1 CIB1 NTSR1 CNTN1 CYB5B SPATC1L TUBA1A FAM171B BAG2 NOL4 HES1 PDGFC BBOX1 SARNP SSTR1 WDR54 GABRA3 FAH GALNTL5 CSGALNACT1 PCDH15 RASAL3 VAMP8 RAC2 DBNL CCNYL1 FHOD3 LSM4 GPC5 SMIM29 FAM149A ARL15 ECHS1 VPS29 HCST MYADM DDRGK1 GPR68 IMPACT ADGRG1 MRPL37 RIT2 GABRA5 LYPD8 ADIRF ADISSP KCNMB4 POFUT3 SRRD IL33 TM2D3 WFDC1 KCTD15 APBB1IP DIAPH2 TIPE1 ACOT8 EMC7 SDK2 MEPE CYP46A1 MT1X MOXD1 CRYZ PRKCG B3GNT4 LMO3 CTNND2 TNFRSF11A SUSD3 YTHDF2 ZDHHC12 RAPGEF4 ME3 ITGAM KLF8 FAM162A MEAK7 STK17A SELPLG ARL16 GNG4 ACSL4 CGREF1 BATF3 NEDD4L ARMCX2 C1D SLX9 DDAH2 ZNF727 AIF1 SHISA5 RIIAD1 TMEM54 PRR5 AKR7A2 SNX10 CALHM6 GTF2H5 POLR3C CFAP119 NIPSNAP1 CDH10 ROBO2 RIPOR2 PTGER4 TVP23A SKAP1 VXN TSEN34 RGS4 GSKIP DPP10 COMMD9 NIP7 NISCH TIMP4 PLB1 SPRY1 EDARADD CIB2 DCLK2 KCNK2 CSF1R DDX10 SYNPR CRIP2 STK25 DNAJC19 SNX2 DNAAF19 MT1E PEG10 GOSR2 GABRB3 PTER ARPP19 PTCHD1 CDH9 GNB4 RILPL2 NTNG2 RGS10 GYPE DHRS9 ACTR1A SERPINI2 SMAD2 PPIL6 CREM PDLIM5 RHBDD2 EFNB2 GATB MSI2 RHCE CRYM DIO2 PYCR1 WTAP CALM3 SLC35A2 ITPRIPL2 DNAH14 CENPP E2F3 IL10RA CFAP251 RCN1 KCNG3 SELENBP1 ANKLE2 PCBD1 DCTPP1 GPC6 PLAC9 PAX6 ANOS1 SNCA CPLX3 STIM1 EXOC4 HSD17B6 TCTA P2RX5 ZFP36L1 DTNB NUS1 SNN ASH2L ECHDC3 SLA TPST1 LRRC42 ZFP69 RFLNB ACAA2 NUDT14 RASL11B GABRA2 CPNE7 TMEM164 PGM2L1 GPM6B HACD1 SFMBT2 PLPP4 NOPCHAP1 PSMB7 SLC44A3 LDHA APEH B9D1 GPR34 VEZT WNT7B MOB1B MMAB GNAO1 CRMP1 TOM1L1 CORO1A ALKAL2 CD6 GPR143 GRIA1 TMEM17 KLHL12 UBE2B PWWP3B KLHDC8A PRSS3 PIK3CD VAMP7 ZNF831 DCTN3 THNSL2 PIRT ROBO1 ERI3 TNNI3 LSM3 STX7 GNG2 SP5 GCNT1 BORCS7 TTPAL THRA KCNG1 PTGR2 GGCX NABP1 DHCR24 PSTPIP1 GABRB1 EPOP NAV3 PCSK5 SCRG1 LIX1 NEUROD6 ITGB2 BLNK DNAH2 STK32C CHMP1A ARMCX1 MYH10 DYRK2 DNAH6 GMFG SCARA5 GPR88 NT5DC3 PITHD1 CORT SYN2 SLN MMD TXN KCNA3 RS1 KLK5 ACTA1 ZNF706 FOXF2 GOLT1A CAMK2D CNIH2 TUBB GJA1 TUSC3 CENPF FABP5 RAP2B WTIP ADGRV1 RNF7 TRAPPC2L FAM117A FABP3 SLC7A11 PYGL RGS18 MRTFB ADAMTS8 TMEM42 ZRANB3 SH3RF1 CLXN SLC26A4 VBP1 SC5D FKBP1A ERICH1 NRP1 STYK1 TMSB10 ENKUR AMIGO2 RAB27B HRH1 PKIA ISOC1 GNG12 AKR7A3 PDK2 GXYLT2 EFEMP1 SMAP1 TSPAN18 C12orf76 EMG1 RIPK2 CHCHD6 TP53BP2 MPI NDUFAF8 RTBDN ELMO2 POLE4 MBOAT2 GSTO2 FAM110C CACUL1 PRR13 C6orf118 VAT1 GDPD2 FZD2 CMSS1 SLC39A12 ACSF2 RRAGB ACTR3 ETNPPL PDGFRA FADS2 PMM1 NUDT18 DYNLL1 RNF150 MYRIP TPRG1L CDC27 CHL1 AQP4 VPS26B EPB41L4B SYTL4 PYCR3 SQOR ZC3HAV1 CDC42 BHMT2 MAPK1 STON2 RFK STUM GPRIN2 PTHLH NECAB2 RALGPS2 L3MBTL4 CPNE6 GSG1 ZMAT2 SPON2 CMAS DNASE1L1 PCED1B POR P2RY13 BCL11B KRT17 ATP2B4 MRPS33 CYBB SERTM1 GBA1 RAPH1 MPV17L2 STBD1 CDH8 KLK10 LOXL1 C1QL3 ELL3 ASB1 VPS37D DIRAS3 NPY1R DNAJC10 HLA-DOA CLU PCDH17 F12 CDKN2D DGKB ZNF350 RASAL1 SIL1 MAP2K1 TG PSORS1C1 FAM32A DOC2A HACD4 PCDH19 AP3M2 SUMO3 MGST1 DHRS4 EDNRB ERCC6L2 TUBB2B SH2D1B LRRC3B GLOD4 CACNG3 C1S ZMYND12 ASS1 ZNF226 CUL2 AMN1 MT1F UROS COG1 TLN2 BIRC3 DMGDH LYPD1 SCG3 LARGE1 SH3GLB2 CPAMD8 EFNB3 SFTPD CX3CR1 PDE1A C3 ARL6IP1 MCTP1 ME1 PCBP3 NPTX2 NUTF2 NBAS COPS4 B3GALT6 ADRA2C RGS20 CD83 ALDH9A1 MAGEH1 ZPR1 SST SH3BGR SAMD15 RPA2 IGSF22 MAPK8IP1 PCMT1 DPYSL3 NNAT GOLGB1 IL34 SUSD1 SYT4 PTGER3 ARHGDIG WWC1 HLA-DMB MAST3 SEC61A2 CNTN6 P2RY12 BYSL FDFT1 IL17RD SLIT1 YJEFN3 MMP28 PTGES SYNPO ETFB TMEM117 XYLT1 TMSB4X GLRA2 TKFC ICAM5 PPP4R4 DYNC1I1 C2orf80 OGG1 ARPC5 SLC25A18 BTBD9 HEY1 ARMC10 EMID1 SSTR2 H2BC12 GABBR1 CYB5D2 ATXN10 JUN UBE2Z TMEM106C CD58 TAC1 CACHD1 SKAP2 SLC29A3 CMTM4 SUB1 UBE2S HBQ1 ATOX1 PTPRZ1 SARDH HMGCS1 LYRM1 SHC2 E2F5 FAM181A ZCCHC17 LRRTM4 FAM120AOS OVOL2 CHRDL1 EYA2 ST6GALNAC5 ZNRD2 ACTR10 PIK3CG SERPINB8 COCH MRC1 FZD1 MARCKS NBDY RMP64 ADAMTS3 DHRS2 THBD PITPNB SAMD4A ACOT2 CFD ZC3H15 GNAQ YWHAH FDX2 TMEM150C CDCA7 DACH2 LRRC2 ARHGAP25 BCKDK HTR2C SOX11 DNAJA4 UHMK1 KLHL1 IFI27L2 FCGBP DCAF5 AKAP14 PPM1M CHMP4A TMEM130 LRRC36 MAN1A1 DDIT4L FBXO2 DNAH5 TFRC SCPEP1 HES4 PLAAT1 FAM107A ZCCHC12 DAW1 TDRKH NANOS1 GSTM3 NKAIN4 PSD3 CHID1 DYRK3 WDFY4 HTR1A ADGRF5 ARPC4 COG5 DIAPH3 RAP1B THRB ZDHHC4 RAB35 TUBB8 RSPH1 DRAM1 CCNH PIGF TBC1D24 RRP7A CFAP52 ENOX1 NIBAN2 TIMP1 GSTM5 UQCC6 SLC17A8 RPAP3 CPE MAFG CASQ1 CARMIL3 NETO2 NQO1 ONECUT1 ANKRD6 LYVE1 SRP19 FAM171A2 LIX1L CD53 DNAJC8 BAIAP3 CEBPA TMEM106A SYTL5 GMIP CD99 C11orf97 CA10 PRMT2 HTR7 NADK2 ANKRD55 FYB1 SCUBE2 GAP43 CAP1 WIF1 GAL ABHD12B FARP1 GARIN1B
Column: 41467_2021_21943_MOESM3_ESM.xlsx-PLS--PLS1-_gene_names
Caption: Supplementary Data 1

Genes (1702): DYNLT5 RMI1 ADSS1 ZNF654 FAM20A FKBP5 GRIP2 FSTL1 ZNF362 POGLUT2 LRRFIP2 ERMP1 ATP8B2 ABHD13 FAM3C ESRRG TYK2 ALX3 FOCAD METTL15 SLC45A4 ATP13A3 ZSWIM4 NIPAL2 PLEKHO1 PIDD1 SCRT1 RIMKLA BBS7 ARK2N CDON VAV3 MET NFYB CTNNA1 METTL25B TBCC FBLN7 SETD7 ZBTB8A JAM2 CARD9 PLAG1 MKNK1 TMEM223 LCA5 TMEM170B MDC1 CNNM1 ZNF266 RTKN2 KYAT1 HMBS RBM4B ATPAF2 ELOVL4 ELMOD3 ULK1 PELI3 MC1R SLIT2 NAP1L3 SNRNP35 FAAH2 NLRP3 SKIDA1 VPS4A ABTB2 CDS1 BHLHE41 WDR97 TMEM132E CHD1 RTEL1 FCHO1 ZFYVE26 ZNF8 ARID5B FAM89B IDE ACVR1C TDRD1 METTL17 MLLT10 SYCP2 ZFAND4 CKMT1A TAP1 SNAP91 FOXN3 MLLT6 EPB41 RNLS ZNF782 MOK TRIM26 ANKRD49 SLC35A4 SAC3D1 NEGR1 LRP2BP SRPK1 BRD8 TMEM204 ZNF337 FGF14 FAM135A AHI1 BMAL1 DUSP1 SLITRK3 ERRFI1 SYNE1 ZNF443 RFPL1 PDP2 ASTN2 FOXP1 TIFA SLC38A2 DSCC1 ZNF136 DZANK1 DUSP11 TMEM268 ARHGAP9 ABCC5 THOC2 TRPC3 SLC35C1 DEGS2 RFXAP FANCC TRIM4 AFF1 POMT2 PHF3 ISLR YJU2B DGCR8 KLHL21 MYO5C ZNF385A CDH7 MTG1 RANBP17 TENT2 XBP1 ADM TC2N SFI1 TEDC2 SNX9 YOD1 AIP STPG1 ACADM CADPS2 RASA3 CACNG2 APIP CEP57 KCNS1 TPCN1 VSTM2A OBSL1 IL6R SNTG1 TRIM52 LYSMD4 KRTCAP3 ANK3 TMEM120B RPUSD2 TMTC4 AIFM3 IL17RC TBC1D19 MTA2 ZNF502 NGEF PLOD2 MPLKIP CNKSR2 SLC35B4 CTSC NR1D1 PARG PLPP7 SLK HAPLN4 LMBR1L PLEKHG1 CNTNAP5 CDKN1B WHAMM MAT2B ARHGEF18 TBC1D1 EFCAB7 PKD2 RABL2A FOXP2 CD274 YPEL4 HNRNPF HYCC2 HUNK PASK EMX1 LRPPRC RHBDL3 MAPKBP1 TBC1D4 TCF7L2 CCDC152 ZNF630 RGS7 CDC42EP3 TICAM1 SMARCD2 USP9Y ANKFY1 TRMT10A ULK3 TBC1D30 BUB1B BORCS6 PCDHB13 ARHGAP10 KLHL20 VPS54 SCN1B PRICKLE1 UNC13B GPR146 OSBPL6 LEMD2 GLIS1 FGF13 SPTB DIAPH1 ADAM8 IGFALS MED11 CAPN15 RCAN2 FMN1 CITED2 F8A1 POLD3 TCTN2 SH3RF2 LEPROTL1 SLC22A23 CTNNAL1 BCL2L2 ZNF33A TRPM3 ZNF398 CAMK2G SUV39H2 CORO6 MAML1 PXDN MRPS26 GOLGA8A USP28 MTMR4 TCF4 ANAPC4 LAG3 ATP4A NCOA3 SLC25A41 B3GNT9 AR NSUN5 NUP35 TMF1 TCHP SLC25A32 PRB2 SLC22A5 CTTNBP2 NPR3 CYTH3 ALDH1A3 MIB2 PANX2 SYNE4 MTUS2 KNG1 ATXN7L2 SNAPC2 TBX1 ZNF692 MGA FAM216A MCF2L USP33 DAZAP1 LRRC8C ATAD2B LTV1 BACH2 INSM2 ZNF670 ARAP2 LAPTM4B FBXO32 GOLGA1 TMEM145 MRGPRF TUBD1 CLVS2 IFRD2 PLXNA2 C4orf33 SV2A DYNC2H1 AVPI1 UNK BTN2A2 RSAD2 VPS9D1 PLAGL2 ATR CAMK2N2 ATP6V0A2 WDR70 FGF17 NAALAD2 TIGD3 IER2 DYNC2I1 TAF4B PPP3CC IER5 RPL3 ZBED5 NKTR TMEM38A PCGF2 CKMT1B NSMAF GNL3L DVL2 SEPHS1 SLC12A5 GPR108 OSBP2 MEX3D ZNF333 TMEM88 BAZ1B LIN7C RWDD1 MTR CYB561D1 P3H1 ZCCHC3 PDIA5 POU3F1 BEND7 AGO3 ERICH5 ANKRD24 ITPR1 PCDHA11 RAB11FIP2 GTF3C3 ABTB1 SLC67A2 FBXO46 ZNF558 ANKRD34C REPIN1 CACNA2D2 GPR162 ELAPOR2 ZNF507 FKBP7 C2orf68 RPP25 AMMECR1 OVGP1 ZNF148 MITF ZNF586 AOPEP FOSB RASSF4 MTAP CCSER1 TMEM255B UBN1 MRPL48 PILRA PCNA SLC43A1 MAGI3 ARHGEF10L ITIH4 PCDH11Y TWNK IRF2BP1 PRKAA1 RFX5 SDCBP SPRY2 DSCAML1 BHLHE22 DRP2 BLMH ZNF385B LINGO2 WDR19 C1orf174 KREMEN1 KLHL15 MKLN1 ELL2 HELQ NREP BRSK2 KSR2 NT5M SLC25A28 MYO15A PAM KRI1 CPLX2 CUL3 NUAK1 HLF NFKBIZ MAP9 ZNF250 ZNF365 RORB ENKD1 CHGA MTREX HS3ST1 ESRRA REPS1 CNTLN HIVEP2 FAM131B CD99L2 PLK5 CTNNB1 DHX57 AP1G2 EML5 COL19A1 SMARCC1 HSPA4L CUX1 TSEN54 HAPSTR1 CACNB4 PRRT3 TTC21A MAP3K14 RCC2 BRWD3 PARP3 DMPK DENND4C EXPH5 CEP152 CLGN WFDC2 IL17RA SLC36A1 PRR22 PAN2 NDUFA10 MAT2A UTP23 CACNG7 PARP2 SZT2 CLASP2 NFIX BICDL1 RORA INPP5B STRADA DND1 SLC16A6 ANKRD37 ANKS1A MAP3K3 HCN1 STAM2 WWC3 TMEM25 HTR1F LY6G5B ACTN4 PYM1 ASNSD1 USF2 SYT12 XYLT2 PPM1D CDC42SE1 NFIL3 DUSP7 ADGRL2 ZNF641 FBXL6 CEP135 HRH2 ZMYND8 CLK4 CEP290 ALS2 ZC3H10 EIF4E1B MX1 E2F6 PKD1 ACAN HDAC8 ANGEL2 PAGR1 RNF157 KCNS2 FHIP2B NUDT5 TADA2B KIFC2 OSBPL1A MYLK2 CADM4 FBN1 TSPAN1 UBE2D1 PPARGC1A MYBBP1A PURB SCARF2 CEP350 ARHGEF17 ZNF224 LRCH1 SEMA7A PAPOLG ZNF34 TIAM1 HMGB2 ZNF629 PENK ARFGEF2 LGI3 MBNL2 MX2 MROH6 KAT2A ABCA6 KDF1 RABEP2 SMG7 LAMA5 ZNF77 RELT NKX3-1 ZMAT4 STRBP SRA1 MRGBP ZBTB16 SOCS5 MAX PMEPA1 SPRTN VCF2 ATG4D FBXL12 NTNG1 UBL3 ATP8B1 FAP SLC29A1 PNISR IFT54 MAFB AAAS MRPS30 ADRB1 TNNC2 KCNA2 NOB1 DCLRE1C ODAD4 NOXA1 LIN9 UTRN C6orf47 KAT6B POGK SHD RAD54B HRC STARD5 NCK2 CCR10 LRFN5 PGM3 EEPD1 PCDHB12 PIM3 ST3GAL6 GSDMB RNF168 MAST4 TEPSIN ACTR5 EIF5A2 SIPA1L2 HEATR3 MFAP3 BRF1 MACO1 PAIP1 CEMIP SIRT4 STAMBPL1 PRRT2 TSC22D1 PIGU PLAGL1 TANK RLF GCC2 CEP44 MAP3K6 DDX11 SLC16A7 MSRB3 NVL LRRC49 DDHD2 CHRD ANKS6 IRF2BP2 WASHC4 SNCB MCF2 GLS2 ZNF165 PPP1R3E SLC9A5 KRIT1 C11orf68 TRIM32 G2E3 NAPRT PRB1 ANKH EHD2 OLR1 ZNF44 KCNB1 ZBTB17 DNA2 EPHB1 ZNF133 ATP6V1E2 NUP107 TRIM35 NFYC PER1 CNOT6L PCDHB10 REEP2 KCNH3 NCDN ZNF711 MED9 NR2C1 UXS1 CCDC177 COL11A2 NRG2 FRAT2 CYRIB ZNF540 EBLN2 MCL1 SERTAD2 GPR61 SPACA6 GIT2 CCNB1IP1 CCDC66 RCL1 NXPH3 GNB3 EEF2K HERPUD1 LONRF3 BICRAL CIT ZNF146 MUTYH PPL XPR1 REV3L IMPA1 ARL4C EDNRA C1RL GPR85 ADAMTS5 CELSR2 RCC1 REEP6 PATL1 MAP6D1 SLC44A5 DESI2 EEF1D CYTH1 IFNLR1 BCL3 MTFR1 ITPK1 CACNA1I PEX3 UCHL5 ZFY PCNX2 SLC12A8 CHML NAV2 ITPRID2 MXI1 MAP2K6 RNF113A HAGHL GLCCI1 COL5A1 CYB5R4 NPPB JAKMIP2 ZNF487 BMERB1 TMCC2 LYPD5 OSGEPL1 HDAC4 FZD4 NR3C1 C17orf100 FAM78B POMC LRRC4 MTCL1 ZBTB34 FMN2 MAP3K13 PARP16 RMC1 TUT7 NFIC AKAP7 SPEG SLC39A14 SLC25A12 FNDC5 DDB2 GHDC KMT2E UIMC1 SPIRE1 PRR14 HNRNPH1 SETD6 SOAT1 ZNF526 LYG1 FBXO21 CEP295 TRMT11 SYNE2 POMT1 RFPL2 BHLHE40 DMKN ZBTB21 KLHL24 NUP54 TRIM13 RCN3 FASTKD3 TAFA2 DHX35 DENND1B VIPR1 ZNF620 TSPYL4 ZNF684 NRG4 DNAJC4 BUD13 VIPR2 RERE RPGR CELSR3 PKNOX2 EVL BBS1 CTIF TMEM67 ABCD4 PHF2 AMH ZNF273 ROCK2 JAK2 DPP8 WDR81 RADIL EOGT PHKA2 SYT2 CLCN2 SMAD7 FAM110A RALGPS1 MIX23 POU6F1 TDRD3 TRIM9 PDP1 ATRX GSTT1 SEMA6D POU6F2 PCDH7 SOHLH1 ADAM22 NKX1-2 ANKRD16 ATP1B1 C3orf18 WASHC1 SERPINB9 SDR16C5 IRS1 JADE1 ENTPD3 SYT3 OXSR1 GIGYF1 ADO SUPT20H WDR75 FBXO33 IL6ST ATP6V1G1 ATRNL1 SSX2IP GRIN2A STX1B EZH1 YTHDC2 TPRKB TMEM86B L2HGDH ZFYVE28 DCLRE1A NOP53 EHMT1 FLYWCH1 FES RIPK1 PLCXD1 DTWD2 GNAS N4BP1 USP45 ACSL3 CUX2 NECAB3 PMS1 KRABD3 SLC6A6 SLC35A5 TTC39B PAG1 ADAMTS13 MRPL34 AP5M1 PUS1 TNRC6C ABHD11 PHIP MGAT4A CDIN1 ODF2L CFAP184 RNF220 CBX7 PCDHA5 SPAG4 RELL2 INSR PCDHB14 ZNF415 NKX6-3 NR1D2 MRS2 ACD MED13 RET NOXO1 LRRC55 PPFIA1 RGL2 ZFYVE19 RASIP1 DBF4 FBXL20 CRYGS PARD6B STK36 LRRK2 TSPAN9 PLCD4 RAD54L MFHAS1 PNPT1 TLE2 MIMS2 UBE2Q2 KPNA5 DDX28 SSH3 BKGD COBLL1 STS PLA2R1 CCDC14 HR JAKMIP3 LYST CAMTA1 CDR2L AKAP9 PRMT9 BRPF1 ZNF222 FBRS CWF19L2 PDE7B VAPA UTY TBR1 EPC2 LRR1 RPS28 CCL27 BAAT APPBP2 LAMA4 PLEKHH3 ANK1 CPAP KCNA1 BCO2 SACS SLC26A6 NR3C2 ARL3 PPWD1 MYBPHL FKRP CLDN12 PAXIP1 SLCO4A1 RERG CLEC16A GSE1 ZRANB2 SEC14L1 CTPS2 ZBTB7A NFX1 LRRC17 MICAL3 RUNX2 FAM90A1 TUBE1 SLC38A9 SAT2 SENP7 ASPNAT ANKZF1 ATOSA CDADC1 UPF3A NUB1 NF2 THSD4 TENM4 RASSF8 SMARCAD1 LPCAT4 SCAMP5 IFFO1 DFFB OSGEP ZYX CHRM2 AGPAT3 P3H3 SEMA5B BARD1 TTC28 KLF12 RPF1 ZNF541 KIF5C LTB SLC8A1 RASD2 LAMA3 PANK1 CCNL1 OSBPL2 ZNF615 HDAC7 ZNF773 THEM4 MRPS31 ITGA2B SEC14L5 COL7A1 SLC25A37 DNAH1 KCNIP2 CYP2U1 SPINK2 ZNF267 ROCK1 ZNF786 LMO2 ZNF772 CEP162 TUBGCP6 ATN1 TFDP1 TMEM81 KCNT1 TBCE ECSIT PHF8 ATP2B2 CCDC78 IFI27 METAP2 CASP3 INPP5E ZNF223 GPX7 MBTD1 TEX261 ARAP3 C21orf58 TIA1 SAV1 RSPO2 TMEM109 BEND6 AK1 TRIP4 CPLANE1 WDR35 PLEKHM2 ARID3B DEXI PXYLP1 KCNH6 RFESD MBD3 TBC1D8 LNP1 CCNG2 NEXN OR2L13 ZNF268 CEP192 STAU2 MADCAM1 DCBLD1 RAPGEF6 RBM41 XKR8 CNFN TMEM267 APOL2 RSAD1 USP3 ZNF7 GNRH1 CASC3 RSBN1 LAT PSPC1 CNTNAP1 ITFG2 ZDHHC2 DLGAP2 ANKRD9 PTGR3 ZBTB5 WNT3 URM1 TNFAIP1 STAC2 CADM3 JCAD ADGRA2 PPARGC1B CAD LMTK2 PDE4A DDX23 CFAP69 SLC9A1 ALKBH2 SPINK8 SHROOM2 PVR ANKRD13A CHRNA2 FNBP4 CFAP53 SNAP25 EBF4 FOSL2 IGDCC3 UBE2O PPIL3 DYRK4 LRRFIP1 NUP160 DCPS DLG5 CCDC57 ZNF142 PLXDC1 NCOR2 PLEKHF1 TRMT61B QRFPR RASSF7 ACSL6 STARD10 EMILIN3 NFKBIA NEB ZBTB1 SLC38A1 PEX6 ATXN2L CPLX1 AMT MGARP ABCA5 LY6D TTC39C PDIK1L RBM39 GK ABCA9 PCNT PTPN4 PPP1R16B PRMT7 BAZ2A PTCHD4 TNFRSF25 TMEM216 EYA4 MBD6 SHMT1 DPY19L2 PRKCA KCNH4 ARHGAP26 CCDC88B PLCB1 PCSK1 ABCC8 MYO1C TFB2M MIS18BP1 EPM2AIP1 CLN6 ARSG TCOF1 FADS6 H1-10 PRR16 OLFML2A INSYN1 HSD17B11 PHC2 TSHZ1 ZSCAN31 LEF1 ITPKC PXN CMYA5 HAUS8 BTBD8 COG2 ZCCHC8 SLC24A4 WFIKKN1 SPAG9 MATK SF3B1 SLC4A10 CDKL1 ZNF672 TMEM150A GPLD1 KIAA1217 ASTE1 ETV6 NAGPA CSDC2 DIPK2A NELFA DNAJC28 SRSF1 TMEM161B ASB13 CPNE9 CENPC FLRT3 FRZB SPSB3 FKBP11 COL13A1 ABCD2 ABCC1 SPART WWC2 H1-0 PFAS ADCY9 MPP1 ARL13B EGR1 SLC38A5 B4GALT6 SCARB1 POU2F2 WIPI1 FBXO28 JDP2 VGLL4 CRTC2 THBS3 CRTAP ADAM9 PPT1 MRRF GARIN5A CENATAC DRC2 FRAT1 LMLN ZNF655 TOP3A KCNIP3 EIF1AX TRABD GPAT3 POLR1D UNC13C CABP1 ZSCAN26 SERTAD4 SMC2 KHDC4 INTS9 SMC5 FAM217B CRABP1 SANBR SORT1 POU3F4 ZNF12 STXBP1 SEC31B PIF1 ELF2 CDK5RAP3 THOC1 RBM17 LIN28B LUZP1 FASTKD1 WDR90 ETS1 SORBS1 TP53AIP1 OSBPL5 KDM4C KCNJ3 POLDIP2 BCL7A DDX31 DENND4B SLTM DUT NFKB1 GABRG2 STK40 RPS6KA3 SLC35E1 ICA1 KIF27 PRIM1 DNASE1L2 SOX15 SEMA4C PHYH TSHZ3 VPS36 GPHN TBC1D8B SPIDR RSRC1 MCM8 KCND3 SLITRK4 FZD6 ITM2A RAD52 KIF5A MKNK2 AKAP10 RESF1 LRRN3 GABPA ABCG4 PTPN2 LIN7A SLC38A11 DOT1L DGKD SLC24A2 L3MBTL2 INTS8 COG7 ADGRA1 ZNF789 TPR BRINP1 AGO1 ZFYVE27 FAT3 ZFYVE9 ANKRD29 JAK1 CACNA1A AUTS2 ECM1 ARC TMEM127 FGD5 SLC15A4 SPAG5 FAM76B UBP1 P2RX6 PDZD8 PTX3 ZNF783 NCALD CPSF1 TCERG1 MTHFD2L EZH2 ZNF358 WDR91 KNDC1 VWDE CFAP65 SNCAIP LUC7L LEAP2 BIN3 MFN1 TRIM54 SLC39A13 RAI1 SCAI TRIP11 POU3F2 CCNL2 MCF2L2 PDE7A EML6 CCDC122 UPP1 DTX3 FBXO16 GGA2 COX7A1 ZNF662 RAB40C UCP3 AAK1 IGFBP2 ZNF394 RSKR PALS1 L3MBTL3 CDH12 ANKS3 BMP8A PRC1 ACBD4 LANCL3 USP38 SLC46A1 SORCS1 ZNF777 ENTPD4 SOCS4 DUSP8 MPC1 ZNF280D PVALB ATP1B3 PPFIA4 RPS6KB2 PRPF39 ARIH2 MAP2K3 STXBP5L MTF2 INTS14 DENND6A LGR6 DNAJC5G IER5L PECR SMC1A ZNF232 ITGB3BP CCDC146 PER3 MRNIP PLEKHA6 REEP5 SLC19A2 SLC39A8 CABLES2 KAT8 PCDH11X VAMP1 EMCN MICAL2 NOP2 ST8SIA1 ABLIM2 IQCE ATP10A MICU2 HBP1 GABRB2 DCUN1D2 HES6 KDM2B MTBP ST6GALNAC1 MAML3 NEIL1 ATP2B3 USP13 SRARP MCM3 C1orf162 PLEKHM1 STX6 TAF1C ITGA11 ZNF598 MATCAP1 GPR161 GGT1 CRIP3 PACSIN3 NR2F1 SETBP1 ZNF24 SPTBN4 FLT4 MGST2 RNF208 RHOQ SP3 SCAMP1 SMYD4 GFRA2 LNX2 MID2 GPR158 GRAMD1B BTBD7 TOR2A SCN1A BAK1 MLPH THAP10 CCNI SORBS3 MAP3K9 FAM43A KDM7A SYS1 NALF1 UST INA PHTF1 MYO19 PPP1R3F CCDC39 PPP4R3A CNTRL DEPDC5 ZNF260 IL7R HSF4 DCP1A METTL24 GCNA POSTN ZNF112 MCRS1 TNIP1 ARL5A RBM6 SMCO4 MBTPS1 FBXL15 RAB11FIP3 CCDC142 MTRFR TBC1D16 DBR1 PLAT NAAA C9orf72 IFT172 SLC25A17 IL1RAP EPHA3 ZMYM5 GALR1 SLC5A6 MYH7B HYLS1 MAN2A2 SCX ABCB10 STIM2 MUC20 BCL11A TAP2 EXOG ABCB7 TUT4 ZBTB47 TENM2 ZNF821 DPH7 KCNAB3 BMS1 TMEM35A DIRAS1 KCTD3 CCNO PPP1CC EMB RPTOR MEF2A MLXIPL ZNF567 TIAM2 RUFY1 DUS1L FLRT2 PCGF1 CCDC186 SLC25A34 SPIN3 CAMKK2 ATG16L1 RIMS4 QSER1 ZDHHC11 CORO7 WHRN ZNF547 SLFN5 GPR137C DPT TRIM7 SIRT1 AP1S3 GSAP HSD11B2 CEP85L HSPBAP1 DACT2 FAM13B PTTG1 RNF112 KCNK12 FBRSL1 PIAS2 STARD9 ZSCAN9 CLK3 HCN2 ZNF280B JMJD6 GPR19 SMOC2 VWA5B2 PDSS1 MYOZ3 SLC35A1 KLF9 HECW1 CHN1 CEACAM19 TGM1 RBMS1 CNTN5 RAB37 PJVK FIZ1 SLC46A3 POU3F3 CCDC136 PFKFB2 TSLIG3B STX8 ZNF416 PPIL2 USP16 SPNS2 SERAC1 LRRTM3 STAT4 GAS2 DCBLD2 KBTBD2 MDGA2 RNF144A IKBKB GNPTG MICU3 FGF9 MARVELD1 PMAIP1 C18orf21 PHF21B ACTR1B PIM1 LAMC1 FGF18 CISD2 CA7 TMCO6 TRERF1 CCDC181 ABCA7 TMEM39A MXD4 SLC47A1 NDRG3 RHOBTB2 TOP1 AFTPH PPARD KAT6A
Column: 41467_2021_21943_MOESM3_ESM.xlsx-PLS-PLS1_gene_names
Caption: Supplementary Data 1

Paper: PMC7955076
